Paper: PMC10785488
Gene lists read by software from the paper's tables and supplementary files (Rummagene). Names were converted to human gene symbols, whatever the organism studied; row order is not kept.

Column: 12885_2024_11840_MOESM1_ESM.xlsx-Table_S3-Gene
Caption: The expression data of TCGA pan-cancer samples were obtained from the UCSC Xena database (https://toil-xena-hub.s3.us-east-**1**)  Additional file 1: Supplementary Table S1. Gene primers used in this study. Supplementary Table S2. siRNA sequence used in this study. Supplementary Table S3. Different expressed genes (DEGs) between PTPRT-high and PTPRT-low subgroups in TCGA-LUAD cohort. Supplementary Table S4. DEGs between PTPRT-high and PTPRT-low subgroups in TCGA-LUSC cohort. Supplementary Table S5. KEGG enrichment of DEGs (N=1376) specific to LUAD cohort. Supplementary Table S6. Gene Ontology enrichment of DEGs (N=1376) specific to LUAD cohort. Supplementary Table S7. The TMB and TPM of each sample in TCGA LUAD cohort. Supplementary Table S8. The TNB and TPM of each sample in TCGA LUAD cohort. Supplementary Table S9. The TMB and TPM of each sample in TCGA LUSC cohort. Supplementary Table S10. The TNB and TPM of each sample in TCGA LUSC cohort
Genes (1635): HOXC10, TTK, CFAP95, ABHD12B, GPD1, DPYSL2, CFAP74, TBX4, FGFR3, IL36RN, SGO1, ADAMTS8, WNT16, MFAP4, EGF, UGT3A1, TM4SF20, SULT1B1, HLF, FOXH1, DLEC1, LY6K, EPPIN, ANGPTL7, OGN, LMNTD1, ELN, DNAAF6, TMEM252, NUSAP1, NOXO1, CFAP100, HRG, DRD2, PLK1, DLGAP5, RAMP2, GBA3, WNT7A, PRR11, ORM1, ANO3, CCDC85A, DCC, DNMT3B, TPSAB1, CERS3, CD177, ASPM, C22orf15, ARHGAP11A, RAET1L, TEKT4, PAEP, DSC3, C6orf118, SLIT3, FXYD2, DMBT1, RSPH4A, MSMP, TTC21A, ANKRD66, ETV1, FCER2, EGR1, NR0B1, CLCA2, FXYD4, ARTN, SH3GL3, RRM2, EGLN3, FGA, KLK6, PHACTR1, FCN3, CDCA3, PRSS12, CROCC2, TNR, ARHGEF15, CSF3, AFF3, DNAH12, SHCBP1, ADH1C, CLCA4, MCEMP1, S1PR1, EYS, GAGE12B, B4GALNT2, C1QTNF7, C11orf16, PLPPR4, OLFM4, SSX1, WIF1, RIPOR2, CHRNA3, ENO4, AK7, CXCL6, NPSR1, PZP, CDCA5, PDIA2, KCNC2, C20orf141, PAX8, TFF2, AKR1C4, CCDC78, FMO2, AADAC, RAB36, TEX19, CDT1, BPIFA2, CFAP53, STUM, LEP, FGF19, EFCAB12, UGDH, LEFTY2, SMIM24, KLK14, SCTR, COL21A1, STOML3, VIPR1, ADGRG7, VILL, ENKUR, MCCD1, NAP1L2, PLAC1, PGAM2, DHRS2, SLC5A5, CFAP70, CBR3, CALCRL, AK8, ORC6, MAOB, PAGE2B, HSPB6, ASGR2, CX3CR1, CTAG2, CCL8, NPFFR1, LMOD1, CCDC170, CYP4F11, NELL2, LYPD8, CFAP184, GUCA2B, STPG3, CCDC89, DCDC1, CFAP107, ITIH5, C8orf34, HORMAD1, KLHL41, IRAG2, SPRR2E, PPY, NOX5, GAL, HSD17B13, G6PC1, MAGEC3, FOXI3, MAEL, COL4A3, FFAR2, CCL20, TMEM231, NPB, CHRDL1, CTSV, ZNF366, GPM6A, ANGPT4, DNASE2B, KRT14, GPR78, WFDC12, THBD, NGFR, PGA3, C2CD4D, NWD1, MSMB, TSNAXIP1, RGS20, OVCH2, IHH, ACMSD, SPANXB1, SPANXD, CCNB1, DNAJC12, NOTUM, PTPRB, C5orf46, RERGL, TNXB, PAGE4, CLEC14A, MUSTN1, MYBL2, AURKA, GOLGA6L1, ACTG2, CLDN2, COLEC10, CATSPERD, SPOCK1, CD1E, SPINK1, CFTR, H2AB3, LRRC4, ANKK1, DNAI3, SLIT2, HPD, MYBPH, SORBS1, CLDN18, PSG4, STC1, CSRNP1, VCY, GPX2, NECAB2, RSPO4, CAV1, RSPH9, SPP2, UGT2B15, PCK1, ALKAL2, SCUBE1, TUBA4B, TEX101, CHEK1, FLRT3, RELN, CLXN, C5, CGB2, AKR1C1, ITLN2, SEMA3G, PNMA5, PIP5K1B, MUC5AC, SDS, COL2A1, CPS1, INMT, C2CD4A, SCG2, IL17C, ANKFN1, ATP12A, ARHGAP31, ROBO2, CYP2B6, CLEC3B, SOSTDC1, COL6A6, SSX2B, DEFA1, CAVIN2, LCN1, CFAP126, CDHR4, MYOCD, LRRC10B, PIMREG, MAK, DEFA6, LRP2BP, WFDC5, CALCA, CD101, SLC35F4, ITGA8, SVEP1, LIPF, DUOX2, ADH4, LRRC36, SPAG5, IL5RA, PRH2, MAGEB2, HTR2C, KLK13, GREM1, USP2, POLQ, AKAIN1, MS4A2, CENPN, CADPS, DPPA5, SYNPO, RBMS3, SLC5A12, CCL26, CFAP77, TSACC, FKBP10, CDKN2A, KAZN, PEAR1, PRC1, KRT40, RNFT2, NEUROD1, SLC5A9, ODAD2, ANKRD1, RAD54L, LRRC26, TPPP3, WNT3A, ODAD1, RSPH10B, NKAIN4, NTRK3, NEDD9, CCNA2, DRC2, PRR29, NFIX, REG4, MMRN1, ANLN, PLOD2, RGCC, INSL4, PEBP4, GNGT1, TNMD, ST8SIA6, SEC14L6, NR4A3, PGM5, NXF3, ESPL1, CPB2, CD1C, GDF10, AKR1B15, CFAP263, FAM162B, EPYC, CNTN6, TRIM72, SLC39A5, HAO1, FOXI1, SMOC1, GRP, SPATS1, AGBL2, NEK5, MAMDC2, PSG3, KIAA2012, TEK, TMSB15A, HOXD8, VTN, PSG8, CFAP300, CP, UCK2, GHRL, KCNH3, IQCN, COL6A5, DUSP4, CGNL1, KLRC2, CCDC81, IQUB, MEIOB, CFAP210, TNFSF11, WDR38, HPGD, CFAP221, ERVH48-1, LILRA2, PSG1, SYNPO2, UGT2A1, CRH, KLB, SCARA5, RAD51AP1, NDNF, MTHFD2, C8G, ATP6V0A4, DNAI2, PRAP1, FAM13C, ITLN1, CHRNA9, ZIC3, COL11A2, SIRPB1, AURKB, CCDC146, CYYR1, CATIP, EPHB6, TRIM31, APOBEC4, LRRIQ1, PLA2G4F, SHOX2, CHP2, ENO3, ARHGEF39, DES, MYBPC1, SFTPA2, RAMP3, ODAD3, SPOCK2, TNNC1, FGF12, SPINK4, RGS13, GCNT4, FABP7, CRISP3, DEFB126, ZBTB7C, KYNU, SLC6A4, ATP1A2, TNNT3, GJB2, SPRR1A, UGT2B4, CFAP91, GAS2L2, KIAA0408, RSPH10B2, HYDIN, UPF3B, LRRC66, SFTPD, SPAG8, C1orf141, LGALS14, S100A8, PYCR1, PDZD2, ROBO4, SCML2, SAA2-SAA4, CA12, PRAC2, MMP19, GFI1B, UBE2C, ANGPT1, ARMC3, UCHL1, C7orf57, MUC6, EYA1, CCDC60, CTXND1, PYY, H2AC19, HP, ENTREP1, CIMIP2B, RFX6, RRAD, ZBTB16, TCP11X2, PLAC9, HJURP, GPC3, TACC1, SCGB3A1, NIBAN3, ECRG4, P2RX2, SOST, SPN, IGSF10, MUC2, CACNG6, GCG, OR4C6, TMED6, HILPDA, CFAP61, KCNJ16, APCS, PITPNC1, GAS2, TPSD1, APOF, CES1, SELP, EFCAB6, MUCL3, SLC23A1, IL33, CYP3A5, CRABP1, POLE2, PACRG, TAL1, KIF23, LGSN, CFAP144, NECAB1, DNAI4, SSX2, DRC12, PAGE1, PIPOX, GPIHBP1, HTR3E, SACK1C, LAMP3, SPANXC, GPT2, GRIA1, PSG2, CENPW, TM4SF19, EGR3, SSX4B, GJC2, MUC17, GFY, WDR49, MASP1, ARC, PI15, MOBP, ADH1B, PSG9, SPATA18, CEACAM8, SSTR1, SFRP5, TEKT2, AGRP, PCDH15, BARX1, PRAME, EPHA5, RIBC1, TM4SF4, ATP13A4, MKI67, DYNLT4, TBX18, PSCA, CACHD1, HBA1, HBE1, GALNTL6, KIR2DL1, CFP, MGP, S100A9, PANX2, POU6F2, CXorf49B, H2AC8, CCDC30, CEP55, BUB1B, ETNPPL, DYNLT5, RSPO3, PRSS2, TESMIN, NBPF4, RFX2, LIN28B, BPIFA1, ELOVL3, VEPH1, BCL2L10, KIF6, EDNRB, ABI3BP, STRIP2, FHL5, NEB, CDHR5, PPP1R14C, A2M, SOX7, PTGR1, FGFBP2, TEKT3, SPAG4, BTG4, PFKP, RETN, DYDC1, KCNMB4, CFAP46, TMT1A, DACH1, OTC, MT1A, CTNND2, RASSF2, SAXO2, KPNA2, PBK, SLC12A3, KLK5, ACTN3, SEMA5A, ECT2L, MMP13, STMN2, CDK1, NEK10, CCL19, SPARCL1, CENPI, FGG, CHURC1-FNTB, NEIL3, CFAP141, FGF14, EMCN, KIFC1, C6orf15, KLF4, SYT15, MACROD2, ERVV-2, ZWINT, TOP2A, LRRC31, NR1I2, PENK, DEFB1, ADGRF5, FOXG1, ADAMTS1, CALY, HBG2, ARHGEF26, IQSEC3, AMBP, KANK3, COXFA4L3, DNAAF3, MAGEA3, LRRC43, MROH9, TMPRSS11A, SERPIND1, CLRN3, LYPD1, CACNA2D2, BHMT2, LRRTM1, DUOXA2, OIP5, VCX3B, GABRP, CSAG2, PKD1L2, SLC22A4, MRC1, PRAM1, NPW, CFAP52, CYP2A7, CAV3, CPA3, CCDC13, NCAPG, HEPHL1, HTR3C, COX4I2, B4GALNT1, CDKN3, SUN3, MYRF, KCNA5, RARRES1, FBXO15, IL20RB, PCP4, SOX17, CD207, TBC1D3H, ORM2, MIOX, APOB, USH1C, ASB4, GPR146, FOXM1, BPIFB2, CNR1, PTGFR, PTGDS, LCN6, RNF183, CFAP99, APOH, STMND1, CIBAR2, THSD1, MRAP2, MYCT1, HHIP, KCNJ18, UMODL1, MAPK10, ALOX15, SPAG6, DNAH10, GSTA3, ADGB, CRB2, SLC7A5, ZNF695, KRT79, CFAP276, NME5, FGD5, NKX2-3, UGT1A6, TTC29, TF, PLA2G4E, TGFBR3, OBP2A, ZMYND10, AMY1C, LAIR2, HMGA2, BCAN, BUB1, IFNG, CPE, FAM25C, NUF2, TEDC2, FOXB1, TP73, PTTG1, SLC39A8, MYO18B, PREX2, CNKSR2, BPIFB1, CALB1, PALM2AKAP2, CYP2A6, CXCL2, PTPN21, RET, AOC3, CST5, BMAL2, CPB1, MYO7B, GDF6, TNFRSF13B, C14orf132, LSAMP, CLMB, RHOV, TSPAN19, POU4F1, PDE10A, APOC3, LRRK2, INHA, FER1L6, MMP28, GTSE1, FGB, SYNGR4, SIX3, SLC9A4, DSG3, EZHIP, GLDC, CHST5, ROS1, HSPB7, TNNT1, CDA, GPR15LG, PLLP, PRB1, HDC, ACADL, MKRN3, CYP2W1, AQP1, SRARP, SULT1C4, PSG6, ADGRB1, ZNF385B, TNS1, SPMIP6, SYNDIG1L, PTGES, HOATZ, RIC3, LCN15, NDRG2, GATA5, EFEMP1, PEG10, NOVA2, LRRC71, CLPSL2, KCNE1, ADAD2, CNTN5, H2BC9, ZMAT4, CGA, CLEC2L, ZFAT, FAM107A, SERPINI2, PLPPR3, ABCA8, NLRP7, CLPSL1, CPAMD8, PRSS53, FABP4, ONECUT3, CRCT1, ABCA9, HGD, CYP4X1, GRIN3B, H2AC18, ALX1, TMEM238L, EFCC1, GSTM5, QPCT, LHX2, SPEF1, ANKRD36C, CRLF1, TOGARAM2, RPL10L, TTC16, CLEC4F, FAT4, PLGLB2, GGH, LDB2, CFAP157, ADGRE3, CIMAP3, CPN1, KRT5, KRTDAP, ODC1, CMBL, ZNF474, ACE2, TFAP2B, ABHD16B, TMEM132C, CCL23, C10orf90, CHST9, C4BPA, TK1, SLC25A21, NEK2, TROAP, HMGA1, SKA3, PI16, GZMB, PPEF1, CD163L1, TAC4, KCNRG, GDPD2, TPSB2, ALB, CYP3A7, ADSS1, DNAAF1, MAGEA4, RUMY4, MMP10, TPX2, C1QTNF3, PTPRD, FAM81B, SPX, LDLRAD1, BNC1, TMEM82, CLCA1, CCDC141, GC, GNRH2, TMEM132D, DACT2, SP9, VWA3B, LGALS9B, KLK8, SLC5A8, ABCA10, SFTPC, SNX30, NPY, ARL14, FOXF1, MYPN, PKMYT1, DNAAF8, PIP, P2RY4, DIO1, TCL1A, NXPH3, CIMIP1, F11, TNFRSF13C, DLGAP2, NXF2, SCN7A, SLC16A14, CKS1B, NTNG2, SLC46A2, MYH11, HOXD10, LRRC18, NRG3, DCDC2B, FCRL1, BHMT, ODAM, MYO1A, CDHR2, ROPN1L, GNG7, SHROOM4, GATA6, LRRC74B, NRIP3, CASQ2, AMDHD1, MMRN2, FAM110D, ERICH3, PRSS1, APOM, TUB, TEX26, AMY1A, CYP11A1, NBPF6, CBX7, SPINK5, F12, DUOXA1, CDO1, TTLL10, H2AB2, SCGB1A1, CT55, EXO1, CAPSL, DDIT4L, AUNIP, MYCN, RBM46, RGS22, BTNL9, MT1H, AQP4, TAMALIN, PCDH20, HAPLN1, TUBA3E, FCER1A, TRIM48, ACKR1, FAM25G, KIF2C, PPP4R4, UBE2S, RPL39L, SLC1A6, CFAP45, C6, MYEOV, SRD5A2, CTSG, JAM2, UQCC2, DEPDC1, CFAP43, CCNB2, H2AC7, CNGA4, KRT13, TAC1, CDC6, CFHR1, SLC1A1, DNAH7, UPK3B, LY6H, JPH4, CDC45, RBM24, LRRC46, PRR9, MAGEB1, TMEM212, LYPD2, CFAP58, NDC80, CFAP90, CPED1, C22orf23, C12orf56, LYPD3, FOSB, OMG, WDR72, DEFA5, ARHGAP6, NEU4, C6orf58, GP2, COLEC11, TBX10, SMAD6, SPATA4, CXCL5, PDZD4, SLC28A2, HOXB9, BAALC, EMX2, CA3, ZFP36, ASCL1, MORN5, PHOX2A, MC5R, HPSE2, CALCB, DPEP3, UBD, HIGD1B, B3GALT5, DNASE1L3, FXYD1, GAP43, HOXC11, APOA1, SH2D3C, F2, KRT78, CGREF1, CXCR2, CCNP, KRT1, SMKR1, EFCAB10, SELE, PRODH2, COLGALT2, MSTN, YBX2, HBB, TGM1, HEG1, HHATL, CADM3, CKS2, PAGE5, VSIG1, VIL1, HSPA12B, RAI2, DYNC2H1, HTR3B, SPRR2A, TTC34, CCDC39, SPAG11A, HMMR, ACTL8, GPR162, RGS7BP, CD93, CD300LG, UGT2B11, ZFP42, NLRP11, FSTL5, SAPCD2, SPANXA2, CCDC17, CDC20, SERPINA6, C4BPB, BCHE, SLC26A4, CLEC1A, CCR6, FGFR2, LDB3, KIF4A, EDN3, HROB, WT1, NR3C2, DRC5, GNG4, CCM2L, AGER, RASGRF1, PTPN13, LIMS2, AKAP12, RIMS1, MDH1B, MSI1, H2BC11, NME9, SYT8, DMRTC2, STX11, RXRG, HSD17B6, NKAIN1, HBEGF, LBP, PALMD, CBS, SLC6A2, FOS, CARD14, TBX5, CHRD, C11orf97, STXBP6, CFAP161, MYRFL, FBN2, KCNMB2, ANOS1, SLC38A8, RHEX, PRB3, MCM10, TSLP, CYP2F1, ACVRL1, CDH16, PLEKHG7, GBX2, LGALS13, LGI3, ASPA, COL25A1, SLC30A10, RAMP1, TSKU, MELK, RNF186, MTMR7, OPN3, TMEM232, TRPM2, ACSBG1, ZBBX, FHL1, PAQR9, MCC, ALPL, CREG2, FHAD1, NCAPH, FETUB, AKAP14, IGSF9B, POU2AF3, SERPINB2, LUZP2, HOXB13, RDH10, RSPO1, DRC1, CD164L2, GPA33, CLGN, RPTN, RBP2, PIERCE1, MT3, H3C4, ALX3, CATSPERB, UBXN10, IL1A, HOXC6, KRT31, SSX4, FLACC1, DNAI1, SCX, SRXN1, PAGE2, NME1, C8A, AKR1C2, HAS3, ARMH2, USHBP1, DPPA2, PCYT1B, ANKUB1, GREM2, GINS2, BMP6, STEAP1B, H3C8, SPATA17, CHST4, REG3A, SKA1, SH2D5, CFAP299, ELOVL4, CD5L, KHDC1L, AKR1C3, VSIG2, GLDN, CFAP47, GKN1, RIMKLB, PCDHGB7, MIA, FGF5, KIF18B, HNF1A, ERCC6L, SPRR2G, DPEP2, PPP2R2C, TMPRSS11E, DNAH6, PARPBP, DUOX1, GUCA2A, F7, SBSN, CLIC5, GGTLC1, FGF10, NTRK2, ABCA13, MFAP5, IER5L, CFAP57, HBA2, CELA2B, SFTPA1, NMUR2, EFHB, BTBD16, NICOL1, CCDC74B, DRC3, BTNL3, CABYR, LCE3D, KCNF1, ANGPTL1, DCAF4L2, DEFA1B, BTNL8, MARCO, NHLRC4, TESC, SLC34A2, RXFP1, CDHR3, RUMY3, CLDN16, CCDC190, DKK4, ANXA8L1, CYP24A1, SPANXA1, LIPC, LTF, CKAP2L, PNCK, PRX, SPATA21, AFP, SPRR2B, NPAS3, ANXA8, FRMPD2, DYDC2, CA4, FRG2C, CHRDL2, CAPS, CNGA3, CCK, ACOXL, DLL3, HLA-DQB2, BHLHA15, ANGPTL5, BCO2, KLK12, NQO1, DRC7, COX7B2, UGT2A3, C7, SHISA3, SERTM1, LRGUK, PIH1D2, WFDC6, ALDOB, BASP1, BNIP5, VWF, CDH12, ACTN2, IGFBP1, RIPPLY2, IGF2BP3, CBY2, PCSK1, HOXA1, PAX2, DTHD1, SPESP1, CHRNA5, HPX, ARHGAP36, C1orf87, OLAH, AMY1B, TKTL1, GAPT, CYP4B1, HMCN1, PKNOX2, SAXO4, MS4A8, SACK1A, HAL, SERPINB11, TREML2, VWA3A, GRIN2D, DLC1, OVCH1, CEL, MYO16, PLAC8, KCND3, SPC25, TBX15, CDH18, SRL, MGAT3, TTLL9, CCDC33, GCK, PAH, MMP12, PYDC1, SLC14A2, TEKT1, AQP12B, CFAP96, SLC51B, COLEC12, NXF2B, CCNE1, MAP3K19, BIRC5, SGCG, TFAP2D, TCEAL2, RIMS2, PRSS33, NMUR1, RECQL4, SLC7A2, ERN2, VAX1, LIN28A, IL11, ODAD4, ERO1A, XAGE5, CYP2A13, TBX2, CCL14, CD22, ATOH1, RYR3, ADAMTSL3, PITX2, TPRG1, S100P, CDC25C, CABCOCO1, FURIN, CIMIP5, THPO, CHRM1, ADRB2, DKK1, AKR1B10, HTR3A, HOXC13, SPC24, AZU1, DYNLRB2, CFAP206, SPDYC, SCN4B, LGALS9C, TNNI3, SNTN, LTBP2, UBE2T, WDR93, KNG1, SCN3A, STARD9, GAST, AQP10, SFT2D3, NTS, CDH5, FAM3D, CIMIP6, EFHC2, FSTL4, HMGB3, CREB3L3, RGS9, TP53AIP1, GYPE, FDCSP, GH2, STEAP1, NPR1, POPDC3, MAD2L1, KIR2DL4, GABBR2, RTKN2, TMEM229A, CCDC180, IGF2, CYP4F3, CR2, KIR3DL2, GUCY1A2, RSPH1, FST, FGL1, GFRA2, GLB1L3, CHGA, FAM216B, GTSF1, LYVE1, CASS4, PRDM9, SERPINB13, GIMAP8, GFRA1, CENPF, MRLN, TMEM190, C10orf67, FRY, HOXC9, TAF7L, DPYS, EBF3, CENPA, GHR, PFN2, CMA1, RAD51, MS4A1, RTN4RL1, FOXI2, TXNRD1, RSPH14, TFR2, TDRD5, CRP, HHIPL2, SEC14L3, MYOC, SPINK13, SLC14A1, MYZAP, CDH23, SLC15A2, SLC5A7, TP63, CLDN11, PECAM1, LHX8, JAML, CFAP73, GRM7, NPTX1, CFAP65, MAP6, PRSS56, INHBE, CCL7, NEFM, A2ML1, DKK2, SGCA, PSG5, KLF2, MAGEB16, C11orf86, TRPV6, KRT75, ADRA1A, EPHA6, DNAI7, PPP1R42, GABRR1, STRA8, CDCA8, NTSR1, SLC2A1, PPIL6, BRINP1, RETNLB, RHCG, PIR, VCX, IP6K3, DNAH9, ERG, GLP1R, KIF20A, TMEM100, OSGIN1, DEFB124, LRRN3, GLTPD2, CA5A, SERPINB4, KRT23, SPAG11B, GCLC, PCLAF, BLK, VEGFD, PPP1R14D, KIF14, PRR4, IGF2BP1, GBP6, ABCA3, SUSD2, TCF21, SEMA6D, FAM133A, PGAP4, ABCC2, ADAMTS19, CORO2B, APOA2, PRG4, A4GNT, OSBPL6, ERBB4, FZD10

Column: 12885_2024_11840_MOESM1_ESM.xlsx-Table_S4-Gene
Genes (998): SLC9A4, CXCL1, EPS8L3, FCRL1, RPRM, BEAN1, SHISA6, MUC3A, SUN3, IL11, CIMIP6, CCL26, SLC22A1, ARHGEF26, CLPSL1, ZNF474, ERVH48-1, PTN, HEPHL1, PPM1L, CIBAR2, PIGR, CCDC177, ANGPTL7, IL24, TSPAN19, KRT12, APCDD1L, CCDC190, PTPRR, ZFP42, RIIAD1, NRXN3, MT1A, PPP1R42, LAMC2, STMN2, ITLN2, CLDN9, DTHD1, ASCL1, ASB4, CYSLTR2, AOC3, TNFRSF9, CFAP65, CDH2, LRRC71, ATP4A, GFRA3, AREG, KRT2, LIPG, FCER2, DKK1, TMEM92, TF, VCAM1, CMTM2, CDA, ST6GAL2, MYEOV, CAPS, COL9A1, CXCL5, TAC3, SLC38A3, ROPN1L, FGFBP2, CFAP53, DNAI2, CGB8, RBMY1J, DLL3, FAM81B, LEMD1, NLRP7, KRTAP19-1, LRRC46, TENM3, TMEM59L, MTUS2, SAXO4, FOXJ1, PSG2, TGFBI, DRC2, ODAD4, GMNC, PDK4, RSPH14, ODAPH, SLC46A2, SLITRK4, PCARE, ECEL1, NPHS1, RSPH9, C6, FBXO2, PCP4, CIDEC, MROH2A, MUCL1, HTR3E, HSPA6, PACRG, TTC16, FEZF2, FAM163A, KRT36, TRIM15, FGB, CALCR, TSPAN18, MS4A1, CFAP221, FER1L6, OTOP3, H2AB3, EFCC1, RAET1G, CCL14, GSTM5, KRT7, SLC44A4, TMEM114, MST1R, ERVV-1, APOBEC2, SYT13, CIMIP1, ADH6, SNAP25, RAB6B, PIP5K1B, GUCA1A, EDNRB, FOXB2, VNN1, S100A7, CRABP2, CFAP126, RNF186, CATSPERD, TNNI2, DRC5, SLC5A7, SFRP5, SEMA3G, CYP1A1, CXCL8, SLC12A3, MUC13, TINAGL1, POMC, ADAD2, KRT85, GPIHBP1, DYNAP, IL32, CAPN14, PIWIL1, C1QTNF7, KIF12, UBD, RGMA, VTN, DYNLRB2, DNAH10, DNAH9, LRRN4, SP6, DNAJC12, ZBBX, TMPRSS5, SLC27A6, TMEM190, CCNJL, HMGA2, ADH7, MUC5B, CASR, RSPH4A, HBA1, SLC22A2, MC4R, PON3, GFPT2, KCNH6, TUBB3, DYDC1, HOXB8, FRMD1, CACNG6, SCGB2A1, DUOX2, CFAP58, SYT4, COLEC10, ODAD1, DNAI1, NEUROG3, INSL4, CYP4B1, TEX11, TUBA3C, PHGR1, ISM2, KLK6, APOA2, NTRK2, SCG5, CHRDL1, CFAP77, DRC1, SMIM10L2A, ERVV-2, KANK4, LEFTY2, DHRS9, CDK5R2, FOXN4, TMEM213, CYP27C1, CRYBA2, KRT27, UPK2, IGF2, KCNJ4, DYNLT4, CA5A, PSAPL1, SLC5A5, CCDC181, ORM1, NPTX1, ECRG4, PDZRN4, SLC39A5, CFAP107, CD70, C19orf33, KRT222, CLXN, CXCL13, RET, NUPR2, CYP2F1, ITGA3, RGS6, C11orf97, XAGE1A, TNFAIP6, CAPSL, ENKUR, DISP2, INMT, FOLH1, PRX, MCEMP1, GAS2, RFPL1, EFHB, AQP4, SLC6A2, SULT2A1, UNC93A, PGC, ELAPOR1, TTLL10, AKAP14, LHX1, SOX2, AKR7A3, VEGFC, SP5, MME, BEX1, ABLIM2, INHA, JAKMIP2, CHST9, CT45A6, CCL7, PZP, IGSF23, KIT, VEGFD, ANXA13, IGFBP6, UPK1B, SCG3, GRIA1, MYH11, PRR29, ZP4, PAX9, TCL1A, PRG4, RTBDN, TPPP3, LRRTM1, ZNF114, UPK1A, CCDC170, HMGCS2, C8B, EVPLL, TCERG1L, KRT75, MOGAT2, HYDIN, EFCAB12, NLRP2, SSX4, SEMA3E, SEZ6L, TOGARAM2, AIM2, BARX2, HHIPL2, TH, C6orf58, DEFB103A, EPPIN, CD177, ODAD2, FAM3D, EPHA8, GUCY2C, CFAP43, UGT3A2, CLEC2B, UGT2A3, STMND1, SYNGR4, GLIS1, TCN1, SLC1A6, MT1G, CD8B2, CADPS, COL9A3, BPIFA1, MPPED1, CNTN6, HGD, STOML3, TRIM31, TAGLN3, ESRRB, DAW1, SPIB, STAC2, DUOXA2, TEX26, DLEC1, HSD17B2, TNXB, NPR3, MSMB, S100A12, APOA1, CDH10, SRD5A2, KRT24, C1QL1, WDR49, CHRM1, FRY, MAGEA8, HSPB6, SULT1E1, SIGLEC15, SPANXA1, RHOD, MFAP5, CIMIP5, CCDC17, DNAAF8, CGB5, SPATS1, FAM43B, CD22, TESC, HSD3B1, TTR, B3GNT6, NPFFR2, MSLN, WNT7A, SPEF1, VWA3A, STMN4, UGT2A1, KIRREL2, AMIGO2, CYP2A13, DKK4, CFAP99, CNMD, SHISA9, NEURL3, PRB3, SMOC1, ITIH1, MAFA, CFAP73, CYP24A1, CFAP141, AFAP1L2, APOC3, ANKRD66, KREMEN2, MT2A, TFAP2B, RAET1E, CPXM2, PTPRD, CST2, CPB1, AOC1, TRIML2, ST8SIA3, CCL8, TNFRSF12A, CNGB1, FAM151A, PCK1, FGL1, ADH1B, SLC2A3, COX7B2, CDX2, ALPP, PON1, CRLF1, NPY1R, CHST4, RSPH10B2, CST6, ADGB, TMPRSS3, KRT86, EPYC, UGT1A9, ZBTB7C, ARMC3, GAGE12H, TEKT3, ATP13A5, PDIA2, PIP, TINAG, MYT1, SPATA4, GATA3, VGF, BCAN, LRRIQ1, CLDN18, SEC14L3, PLA2G12B, PIERCE1, ACTL8, CDHR3, ATP13A4, KCNE3, FGF5, DAB1, PRR4, CLDN3, A2M, NDST4, NIPAL4, CNPY1, PCDH8, SST, PLEK2, CLEC3B, TMEM232, CDHR4, GSTA3, TMEM116, CFAP45, SLC35D3, GARIN1B, COX6B2, MCCC1, DIRAS3, ZMYND10, KCNRG, MMP1, L1CAM, PODNL1, EZHIP, TEKT1, PLCE1, LRRC36, APOBEC4, PADI1, CFAP276, SLC26A4, DCDC2B, MAP3K19, NPY, DLK1, FABP1, OTX1, KRT38, GJB1, NOL4, MT4, PTCH2, CCDC33, LGALS1, SERINC2, QPRT, CYP1B1, ASCL4, BTBD16, ANKRD1, ERICH3, PRAP1, NOXO1, NDNF, KRT31, CFAP210, GPD1, MOBP, GGTLC1, NNAT, MMP28, PHYHIPL, NEK10, C11orf86, AHSG, RGS7, EXOC3L4, TMEM212, RGS22, ADRA1D, NTRK3, SLC6A1, MUC5AC, PSG1, SPANXC, FOXB1, AGER, FOXI3, C6orf141, CIMAP3, RIPOR3, C22orf15, RELN, MMP13, FMO2, SCGN, BPIFB1, CLDN6, OMG, CIROZ, ALPG, DMRT2, HHLA2, NME9, SERPINI2, ATOH8, CELF3, OGN, CFAP61, MPP4, OVCH1, DISP3, CDH6, GSTM2, LRRC10B, FLACC1, TKTL1, CFAP157, TRH, TNNT1, OTX2, CFAP52, COL26A1, IL13RA2, TRPA1, ORM2, EVA1A, SPMIP6, MMP9, IFNE, DYDC2, CT45A9, MUC7, EPHB6, PTGES, NOTUM, LRRTM4, PCSK1, C1QL2, CD300LG, SLC5A9, PLAU, BIRC3, PLA2G2A, DMRT3, KRT84, ABI3BP, CD163L1, CXorf49B, KLK12, NPB, PTCH1, CHRNA6, MYH7B, FXYD2, PRB4, PF4V1, CDH18, CALCA, GPRC5D, PSG5, WDR38, ANKS4B, EREG, GOLT1A, GABRA5, SALL4, RBFOX1, FNDC5, ABCC2, ASGR2, SERPINC1, ANKRD33, TMEM265, SSX4B, PAK5, IL36A, NPSR1, CPS1, XAGE1B, MROH9, IL1A, IL33R, EFCAB10, CASP14, PSG3, HNF4A, C4BPB, EYA4, TCEAL7, C1orf105, TNNT3, ATP1A4, PRSS56, LRRC55, GAS2L2, TM4SF5, NTSR1, PGAM2, BLACAT1, HSPB3, CSF2, PMEPA1, UBXN10, COL22A1, ATP12A, CYP4F8, KLHDC7B, QPCT, GLYATL2, LBP, GDF10, RTP3, MT1H, ITGB6, VCY, SLC18A1, CCL25, TNFSF8, SCG2, C11orf16, DYNLT5, MYT1L, SPAG6, RETN, SOX14, LETM2, LOC102724197, CCNP, MMRN1, VWA3B, PLEKHS1, DNER, SCN7A, ARL14, DUSP4, CHRNA2, ITGA8, FOXR2, TTC29, IQUB, CDC20B, CLIC5, SCGB3A1, SLC7A10, MRAP2, TPH1, BHMT2, TFPI2, CD8B, PRH1, HTR3C, C1QTNF6, CABCOCO1, SYNPR, UGT2A2, CACNA2D2, HPD, XAGE2, DRC3, AK7, CNGA4, LRRC18, SERPINA5, INSM1, P2RX3, PEG10, UGT1A10, LVRN, HOATZ, ANXA10, NKD1, NKAIN4, SFTPC, CFAP100, DRC7, KLHL4, RERGL, F2, C20orf141, EMX2, UGT1A7, APLP1, IL5RA, NT5E, SPAG8, KLK4, LDHAL6A, SERPINE1, SLC35G1, KCNN4, TNF, PLA2G2F, FHL1, LRRC4, CTTNBP2, CLDN20, SPINK1, LCN15, TEKT2, FXYD1, SSTR2, SLC6A17, TNFRSF6B, XKR4, FAM9C, PLAC8, OR51E2, TAC1, LY6H, PSG6, CLMP, ANK1, TTLL9, CIMIP2B, FOXE1, CALN1, LCE1F, STRA8, FHL2, JPH3, PDE10A, SAP25, OLIG3, SLC30A8, RSPH10B, DNASE2B, ENPP6, CFAP74, SYT7, G0S2, FREM2, DEFA5, MMP7, ELAVL4, CXCL6, GFI1B, CATIP, CROCC2, ECT2L, ATP11B, MGAT4C, APOB, SCGB3A2, DNAH7, GPC3, APELA, CPA4, SNTN, DNAAF1, CXCL11, AIRE, C6orf118, ADAM8, ITLN1, GRIA2, ENTPD8, GPA33, SLC14A2, HLF, SERPINA4, GHRH, MYPN, ANKRD34B, SAXO2, SCN9A, SLC6A4, ADAMTS18, NIBAN3, FOXA3, DMBX1, PSCA, SCN3A, TCF21, FRMD5, C1orf87, THSD7B, TMEM200A, WFDC6, FETUB, FOXC2, TFF2, FAM216B, SEMA3A, SLC6A3, AKAIN1, CFAP144, PSORS1C2, TWIST1, PTX3, WNT6, TMEM196, SYT8, WNT16, LYPD1, ELOVL3, CA4, TMEM45A, SUSD2, NWD1, TEKT4, DDC, TMEM100, CYP2C18, PLA2G1B, TCL1B, LY6G6C, ART3, TRPM5, GABRG3, IGFBP1, C5orf46, GKN2, ZBTB16, KISS1, GRP, CAVIN2, PLEKHF1, DNAI7, TEX101, IL19, FAP, SCARA5, THPO, PROC, KCNE1, CARTPT, FAM9B, PTGS2, PTPRN, SLC14A1, HSD17B13, ANKRD33B, ALOX15, CCK, NME5, CGA, GSTA1, LGI3, PDZK1, CFAP90, ALPK2, SERPINA3, FMR1NB, PAH, CCDC39, SSX2B, DNAH12, CFAP95, STK32A, CYP2S1, CST1, ADAMTS8, NEK5, LDLRAD1, OLFM4, WNK4, RSPH1, INPP1, LRRC74B, PMP2, VIL1, C1orf141, FCRL2, SCGB1A1, FAM107A, TMEM52B, ARHGAP40, KIAA2012, OBP2B, DNAAF6, KRT81, AMBP, MORN5, NPPA, GBP6, CFAP161, SCUBE3, CLDN5, SPATA18, CRISP3, SYNE4, TUBA4B, FGF4, CLEC4M, LMNTD1, CCDC78, ARSI, FSTL3, PHF24, NR0B2, CKM, NOS2, DPPA2, TMPRSS11B, C16orf89, MYBPC2, DNAI3, GP2, GRIN2A, GC, SPX, AJAP1, SYT12, PRH2, ADH1C, PRSS33, LHX3, SNCG, PPIL6, CFAP299, BPIFB2, PSG4, SMIM22, SLITRK6, DPPA3, DES, PRB1, KCNQ2, ABCA8, TRIM49, TNNC1, CHIT1, KIF5C, CXCL10, MMP3, MDGA1, MSX2, ALDOB, PI16, RGL3, FHL5, NHLRC4, CHGA, C7orf57
